Paper: PMC12021535 (part 1 of 2)
Source: Rummagene, which extracts columns of genes from supplementary tables. Genes are given as human symbols even where the study used another organism, and not in the table's order.

Column: CPH4-15-e70011-s001.xlsx-Key-Unnamed_0
Genes (13): RPS18, RPS13, RPS21, RPS19, RPS17, RPS20, RPS23, RPS15, RPS16, PSMD1, RPS26, RPS24, RPS25

Column: CPH4-15-e70011-s001.xlsx-S1-promoter
Genes (64): SRD5A2, GPR68, KRT83, CD3G, LAMA3, ARID5B, DGKA, SIT1, HSD17B11, GRIP1, SLC45A1, ANTKMT, COX7A1, RPLP1, TNNI3, HCAR1, ARHGAP45, LRCOL1, PTCHD3, SRMS, BIRC7, TMEM167B, MAPK15, COLQ, PGGHG, GAL3ST1, RDH13, GRAP2, MTA2, MADCAM1, RETREG1, AGPAT2, RLN2, SPRED2, LRRC15, POU2AF1, MARVELD1, C1QTNF9, IFT38, LSP1, CD247, CD93, CD6, TMEM177, SALL4, APCDD1, CD7, LAGE3, LOC400499, PM20D1, RNF4, CES1, KLF11, CDH12, ZDHHC4, IL2RB, RUNX3, CNKSR2, CEACAM21, PUS1, IL32, TSPAN14, PRF1, MYOD1

Column: CPH4-15-e70011-s001.xlsx-S1-exon
Genes (133): RPS11, SLC1A7, FTCD, C2orf81, EML3, PPP1R16A, ARID5B, TTC22, ERICH1, ASPNAT, APC2, TNFRSF11A, ADSS1, SALL4, PNPLA7, SH3PXD2A, ZSWIM9, TBC1D28, ZNF385A, ZFP36, C17orf107, GRIP1, ZFP36L1, ANKH, CECR2, TBC1D10C, HOOK2, SH3RF3, TIMP1, DGKA, CORO1B, ANKRD27, FBXL16, KRT83, TECTA, TENM4, ARHGAP39, CCND1, MYOD1, FAM171A2, ATG16L2, AGAP1, DGKQ, RYR1, RLN2, RBM33, ADGRD1, LZTS1, MRGPRF, SHISA3, RP1, LAMA3, FBLN5, ARHGAP45, CD6, HCAR1, RBFOX3, PVRIG, ROPN1L, SLC67A1, KCNK3, NADSYN1, EFNA2, IFT140, ANTKMT, LRCOL1, CIRBP, TLNRD1, MPRIP, ZNF534, UNC93B1, TSPAN14, SPOCK2, CHD7, PM20D1, CA4, HSPA12B, CD7, ADAM15, LOC400499, ZDHHC4, SIT1, PTCHD3, BCAP31, ITPKB, SLX4, COX7A1, CFAP46, ZBTB7B, RUNX3, PTPRN, CDH23, CXXC5, EOLA2, TNFAIP2, KLK4, BTBD17, KLF11, FER1L5, IGSF6, ZFR2, C1QTNF8, CADM4, GAL3ST1, KLHDC7B, MAST4, GP6, TET3, MAFF, PCDHA6, CD93, CRIP2, DNMT1, UBR4, B3GNT3, LAGE3, ABI3, ZNF589, PIGQ, WNT9A, FLNA, HPD, AUTS2, CLCN7, ENTR1, ITGA2B, DOK2, CDH12, CCDC177, EGFL7, IL32, NOX5, MYO1G

Column: CPH4-15-e70011-s001.xlsx-S1-intron
Genes (257): SLC19A1, ZBTB46, ZDHHC14, SAMD11, EXD3, ZNF568, LRRC24, LRCOL1, KLF11, DOK2, NEURL1, MYO1G, ABI3, ARHGAP45, SLC43A2, EGFL7, CELSR1, TBR1, RAB11FIP1, MAP3K6, HDLBP, LAMA3, SAE1, CAPN2, ESRRB, DDO, AFG1L, CYTH4, TTC7A, TXNRD2, GDF7, HMOX2, CMTM6, PTPN6, ARID5B, ADGRD1, SH3PXD2A, EML3, ACSF3, DTNB, FAAP20, SDCCAG8, RAP1GAP, PPP1R16A, ARHGAP39, STK17B, SLC45A1, PLS3, TNNI3, SIGIRR, ASPNAT, PKD1, HOOK2, MAEA, KIAA1671, TFB2M, CARS2, AGO2, EVL, MYL5, ZDHHC4, HSD17B11, BTBD17, AGPAT3, EEPD1, CDH12, PRKCZ, AGAP1, CD247, JAK2, NDUFA10, PANK4, CIRBP, CHRNE, ZNF710, KLF13, CDK17, EHMT1, DGKA, GNG7, TMEM175, PTPRC, LRRC15, MBP, METTL9, APBA2, KCTD5, ATP6V0A1, TSPAN14, KLK4, SPOCK2, RIMBP2, ABCC1, ZBTB4, PM20D1, ZNF354A, NBPF19, OSBPL5, ZAP70, ZC3HAV1, CORO1B, SCYL2, ITGA2B, NRF1, ITSN1, ABHD17A, COLQ, R3HDM1, DAZAP1, CDH23, STX1A, CES1, ANKRD27, CRIP2, EEFSEC, PSAP, AGAP3, EXT1, NOTCH1, ROPN1L, CA4, MYO9B, ZIC3, CDH13, CEACAM21, RB1, CD2, CNKSR2, SMTNL2, RPH3AL, PTPRN2, CXXC5, NADSYN1, TENM4, HNRNPF, SARDH, DOHH, C1QTNF8, PIGQ, PIP5K1C, STK24, FLNA, MAD1L1, GRIP1, NTSR1, EBF4, HHAT, CFAP77, CPNE5, GPR68, TRAF2, RASSF5, CDC42, CD6, UNC5A, TP73, TCF7, PEX14, LSP1, C1QTNF9, ROR2, SQSTM1, SLC1A7, UNC13A, GPCPD1, AKT1, MACF1, FRMD4B, PARVB, MOB3A, STK32C, DYSF, RPL26, IL32, BNIP3, CLCN7, RASA3, ADSS1, DGKQ, ANTKMT, RBL1, NUP153, ARID1B, DSCAML1, SLC67A1, AQP7, TRPC4AP, WNK1, ASRGL1, FANCC, HSPBP1, SLC25A37, RYR1, TSNARE1, GAL3ST1, CNN2, HS3ST3A1, LOC400499, FTCD, CADM4, PTP4A2, ACOT2, ARHGEF17, SBF1, SERPINB8, SLAMF1, JAKMIP3, TBCD, CCDC88C, PDGFB, FYB1, PLAT, UBE2D2, SLFN12L, GRAP2, RIN3, LRP5, PAX8, IL2RB, PNPLA7, SHANK2, RASGEF1C, RFT1, FNBP1, FBLN5, SIM2, C2orf81, COL27A1, MAPK15, AK7, KDM2B, ERICH1, RPS6KA2, FER1L5, SEPTIN9, MYH9, NDRG3, CLPP, MPRIP, NOX5, SORCS2, ABTB2, FBP2, RDH13, DLL1, PRKAR1B, WASF2, SIK3, CLEC16A, ANAPC2, ENTR1, BCAP31, HPD, LCP2, CCDC57, PACRG, CLEC2D

Column: CPH4-15-e70011-s001.xlsx-S2-genes
Genes (229): BCL9L, BIRC7, CAPN2, ZAP70, NOTCH1, RPS11, ESRRB, SHANK2, PANK4, C1QTNF9, ABTB2, LRP8, PRKCZ, C1QTNF8, ZSWIM9, NBPF19, STK24, TNNI3, UBR4, FAAP20, MAP3K6, MPRIP, SAE1, FRMD4B, FER1L5, ABHD17A, NDRG3, TBC1D10C, PKD1, BTBD17, LRRC24, SPESP1, CCDC88C, KIAA1671, TXNRD2, DOHH, EOLA2, EVL, TRPC4AP, TSPAN14, PTPRN2, SPOCK2, ROR2, CHMP3, TET3, SIT1, RDH13, MTA2, LSP1, SAMD11, LRCOL1, CMTM6, PTPRC, RAB11FIP1, COL27A1, CES1, UNC13A, TMEM177, PTPRN, ATF5, FBP2, CDH13, TCF7, MAFF, ERICH1, AGAP1, SLC6A12, RASGEF1C, CHD7, C17orf107, MYH9, TP73, APCDD1, KLHDC7B, CEACAM21, DGKA, PDGFB, KLF11, PLS3, SLC49A3, HSD17B11, CADM4, CD3G, SIGIRR, LAMA3, LRRC15, PGGHG, CD2, FLNA, SORCS2, ZFR2, ABI3, KRT83, RETREG1, APC2, FTCD, ENTR1, ANAPC2, AK7, CCDC57, APBA2, KLF13, PTP4A2, UBE2D2, AFG1L, RNF4, CIRBP, CHRNE, ZNF589, FBLN5, RIN3, MRGPRF, ANKRD27, SALL4, GRIP1, NOX5, RUNX3, ATP6V0A1, ITGA2B, CLEC16A, STK17B, NUP153, ARHGEF17, SLC1A7, CD247, CD93, MAD1L1, HNRNPF, CECR2, ADGRD1, ZBTB46, TTC22, RBFOX3, SLFN12L, AGO2, EML3, GP6, EBF4, LAGE3, RBL1, PNPLA7, EEFSEC, ZNF385A, AGPAT3, DOK2, ARHGAP45, MAPK15, TRAF2, ADAM15, RIMBP2, CPNE5, PACRG, EFNA2, ADSS1, CDK17, ZFP36L1, CLPP, HOOK2, H3-7, MYL5, ZBTB7B, DGKQ, GRAP2, FBXL16, PTPN6, HMOX2, ACSF3, ARHGAP39, EGFL7, EXT1, AGAP3, RASSF5, KCNK3, PUS1, ATG16L2, LRRC14, ASRGL1, SARDH, POU2AF1, LZTS1, IL32, MAEA, CD6, MOB3A, FAM171A2, CLEC2D, MYO9B, ASPNAT, RNF103-CHMP3, PRKAR1B, CORO1B, CD7, GPR68, HCAR1, PAX8, CFAP46, ZDHHC14, LOC400499, TECTA, SRD5A2, SPRED2, RP1, CDH23, ZDHHC4, NDUFA10, PVRIG, ARID5B, AGPAT2, EXD3, PRF1, TENM4, IFT140, ANTKMT, PPP1R16A, TNFAIP2, RPH3AL, SMTNL2, SLC67A1, ITPKB, ZC3HAV1, DNMT1, TLNRD1, PIGQ, MYO1G, BNIP3, GAL3ST1, IL2RB, SEPTIN9, SH3RF3

Column: CPH4-15-e70011-s001.xlsx-S3-promoter; CPH4-15-e70011-s001.xlsx-S3-promoter_1
Genes (167): PSTPIP1, RAD51B, FAM9C, KLF11, CEBPE, ARC, HNRNPF, TNFAIP8, SEPTIN1, CYP27C1, VKORC1, TIPIN, PIK3R5, MEST, LZTFL1, DOK7, FUT7, CD226, KRT83, ART5, GPR17, CAPN3, PGLYRP4, FITM1, EPCAM, TMC6, NFATC1, GZMM, S100A10, MAGEB2, MCM5, TMEM150B, ARHGAP9, PHB2, ATG4D, BSG, TJP3, SEPTIN9, SEC16A, ALLC, ARID5B, BOD1L2, FAM153A, CD5, RGS12, RDH5, HELB, ELANE, SOX30, CLEC4E, PFKFB3, BRD9, RPL26, TOP1MT, BIN2, TNNI3, ZAP70, SLC2A3, CIMAP1D, ACP5, ANTKMT, SLFN12L, C11orf52, GPR68, CD93, ANXA6, CEACAM21, SIT1, MORN3, LSP1, CCNI2, DCAF8, PTX4, PKP1, ST6GALNAC6, CD3G, LRRC15, LPAR5, NIBAN3, FXYD2, MGA, GPR78, SOX13, PDIA6, GHITM, DGKA, CD7, NPM2, PPM1M, VCF1, TEX12, ADAM8, NAV1, RBM46, IRF2BPL, SH2D1A, GRAP2, CATSPERQ, ANGPTL6, FCER1G, ARRDC2, PTPRCAP, LOXHD1, GJB6, SMIM38, CDKL4, GALNT2, ZNF19, B3GNT9, TYROBP, IL17RA, TEX30, RBM15B, NADK, IL2RB, HCAR1, MZB1, CCDC17, ZZZ3, LAMA3, EBF1, AQP11, LCK, SPRN, PDCD1, ADAP1, ACTA1, LAMTOR4, PFN3, TBC1D22A, GPSM1, SLC2A5, TMEM177, CCDC42, RETREG1, HAL, KLHL27, RUNX3, ARHGAP45, HSBP1L1, IL32, TRPC3, RALGDS, GET3, ZBP1, UBASH3A, CES1, SLAMF8, C1QTNF9, LAGE3, LPAR1, PVRIG, LRMDA, PTH2R, PRPF3, DOK2, CPNE7, BLTP3B, LIME1, CRTAM, PPP1R2B, CLDND2, LAX1, ADCY3, MOB2, CD247, ANO1

Column: CPH4-15-e70011-s001.xlsx-S3-exon; CPH4-15-e70011-s001.xlsx-S3-exon_1
Genes (452): WDR20, WNT6, HCAR1, RBM15, CACNA2D4, NDRG2, FASN, EEPD1, S1PR1, ITGAL, CHAD, B3GNT9, AP5B1, TPO, ARFGAP3, IDUA, TMEM129, EVPL, CBY3, APLP2, ZBTB7B, CTSD, ACO2, BOD1L2, ARHGDIA, POLR3H, PVRIG, CACNG6, KRT83, MTRR, SOX30, KRT28, BIK, LAMA5, WLS, BRD3, PNPLA7, GPR78, FAM171A2, IGFBP2, EML6, GJA8, MTUS2, EHD2, ASTN1, DOK1, ELANE, RALGDS, PLTP, MAN2B2, HJV, TSC2, NTSR1, ARHGAP9, RBM19, EIF2AK4, CATSPERQ, ADAMTS7, ARID5B, SLC34A3, CEBPE, DDX39A, XYLT1, FTCD, INSYN1, TRPV6, SLC38A10, ASAP3, FAM110B, PITPNM2, EHBP1L1, TNFAIP8, TMC6, SLIT1, SNED1, HAL, AMPD3, DOK7, RPS6KB2, TNFRSF14, ESPN, ZNF589, RIPOR1, RPTOR, RGS12, ZNF341, NTNG2, BCL2, LDLRAP1, RASA3, B4GALT7, SYNE1, ATG4D, MEST, ADPRHL1, AIRE, PLPPR3, CFAP46, ERICH1, SDK1, LZTFL1, RPL26, DNAH2, FLT3LG, RBM46, ZFR2, PANX2, ANKH, NDUFB7, TTYH3, RBM15B, FAM234A, ATP4A, MAN2A2, ZNF48, CTDSPL, SETD1A, FBXO2, KCTD17, P4HB, NOTCH1, ACP7, CLIP2, SCRIB, SCRT1, TNFAIP2, EP400, CAPN3, FBLN5, C20orf96, ACAP3, MARCKS, FBXL16, HNRNPUL1, GNA12, CDH20, RGS9BP, RRAD, HNRNPC, AP1M1, CERK, APOBEC3D, CORO2B, C3, SLC23A2, INPP5D, DNAH1, IFNL4, CTDP1, ANKRD33B, SLC16A8, NUDT14, LSP1, GJA3, MUC20, NDUFA8, RDH5, TBC1D10C, OR2C3, GJB3, TCIRG1, SETD1B, H6PD, LRRC3, IL32, C14orf180, POLR2E, COL18A1, NECTIN4, TSKS, CDC25B, C2CD2, CDK2AP2, ZSCAN5B, QSOX2, KLF2, ICAM5, PTX4, PAOX, TET3, TIMM13, GALNT2, SPATA13, OSBPL7, PNPLA2, HAS3, ARC, IFT140, ACSF3, MPG, MAGEB2, NUTM2G, ZBTB37, PRKD2, ZFP36L1, C16orf54, ADRA1A, CLSTN1, IQSEC1, MYO1C, PLAC8, SPNS2, LHPP, RPS6KA4, BACH2, CAMTA2, RPS2, PIK3CD, TFCP2L1, PRF1, LAT, N4BP3, PTH2R, MLC1, MYOM1, ITPR3, CSNK1D, RPS11, NKD1, CRYBG1, LILRB2, TOX2, SIT1, SEMA4D, TRAPPC2L, SHANK3, SLC38A12, MXD3, RAD51B, ADGRA2, NR1H3, MYORG, CYTIP, OAZ1, PEX11G, C1QTNF8, C17orf107, CUEDC1, CHRD, ADRA2A, PPM1M, MYT1, FUT7, EGR1, DGKA, COL6A1, TOP1MT, CHTF18, LTBP3, ABCA7, JAK3, LCK, SLC16A3, TESC, SH2D1A, KLF11, BRD9, PPP1R2B, SEPTIN1, GPRC5C, CECR2, PTPRS, RRP12, EHD1, ZNF696, PI4KA, ART5, NOVA2, CCNI2, RPL13A, COL17A1, NPM2, STXBP2, OGFR, CYP27C1, ANXA6, LAMA3, HSPG2, CDK5R1, LPCAT1, INHBB, SLFN12L, NIBAN3, NFIC, IFITM10, MYH7B, GPSM1, MIB2, FOXK2, MTA1, MAFF, PKIG, KIAA2012, LOXHD1, PKN3, ZAP70, ZSWIM4, ANKRD27, SEPTIN9, SPG7, CCDC17, APOA5, VWA1, ADSS1, NAV1, CAPN10, PFN3, A4GALT, TLNRD1, SLC43A2, PIEZO2, SART1, CCDC57, NADK, PRTN3, ZNF831, LAGE3, CDH24, CDH23, UBASH3A, MGRN1, SEMA6C, PHC2, PCDHB13, GJD4, PLEC, C1QL4, RHOH, DOCK10, NDRG1, ITPKB, DACT3, RTP5, CCDC88B, CCDC88C, UBR4, PRAM1, CD7, SEL1L2, RUNX3, ATP8B2, ZBTB4, HRAS, C20orf204, ELAVL3, EBF1, ADGRD1, ICAM3, FITM1, ZSWIM9, UBALD2, ABHD17A, MRGPRE, TK1, KCNA1, KLF6, SLC47A1, SLC67A1, LCP2, DUSP2, ARID3A, PLK3, CPLX1, LRIT1, ENTR1, GPT2, LAX1, TNFRSF25, AZU1, KLHL33, AGO2, MAST3, CORO1B, INF2, TESMIN, ISYNA1, IRAK1, ZNF511, ELFN2, TRPC3, EGFL7, KBTBD11, MYH10, USP20, RBM4, NPAS3, HECTD4, SEMA6B, PRSS38, NMRAL1, SMIM38, IGSF6, BMPER, FNBP1, TTC16, ANGPTL6, PTPRN, BAHCC1, HCN2, SCART1, OGFOD2, TMC8, ABI3, SLC6A18, ZGPAT, TMEM82, ITGA2B, P2RY12, TAGAP, CIMAP1D, CHST1, ZNF786, DUOX2, FAM184B, TOGARAM2, CORO1A, GRK2, BIN2, SAPCD2, EFNB2, C4orf50, UPK3A, C12orf43, CIRBP, SBK2, TGFB1, DAP, DOK2, MMP21, RAD52, ANKRD13B, TYROBP, ANTKMT, SLC25A25, TNNC2, ARHGAP39, ZC3H7B, LPAR5, KLF16, COLGALT1, ARHGAP45, TMEM72, ACTA1, FOXJ1, RUFY1, CD93, BSN, MEGF6, ARMC9, C2CD2L, EFHD2, RNF213

Column: CPH4-15-e70011-s001.xlsx-S3-intron; CPH4-15-e70011-s001.xlsx-S3-intron_1
Genes (864): ARHGAP26, RBM46, LZTFL1, CD7, COL5A1, SLC67A1, CELSR1, FBXO2, EXD3, WNT7B, TSPAN16, TMPO, FASN, NADK, PLEC, SQOR, KIAA2012, ART5, CYRIB, FBXW2, FAM53B, HEG1, SUN2, WWC3, PANX2, PCGF3, PIK3C3, ERGIC1, C3, SOX30, ZBP1, SRCAP, TGFB1, AGPAT3, RAB2A, FOXO1, COL17A1, CROCC2, INPP5D, CBFA2T3, KDM2B, GLB1L2, WDFY1, MICALL2, TRAF2, SNED1, NDRG1, PTGES3, ASF1B, MICAL3, PANK4, LSM4, WNK2, TESC, ARID5B, FOXN3, TET3, MSRA, N4BP3, MYO1C, EBF1, CIRBP, SLC9A3, TUT4, COL25A1, LMNB1, PUM2, CDC25B, ATG4D, HSPG2, PTX4, PLEKHF1, RASA3, ADCY3, PRKCQ, LCK, CPEB3, PLCB1, GGA1, PPP1R16B, CLPP, GNG12, TSPEAR, EYA2, DNAJB12, FRMD6, MACROD1, DYNC2I1, STK17B, ITGAL, EFHD2, GFOD1, LRP6, HIP1, BIRC3, PIP5K1C, STK10, DOP1B, SNX14, CRISPLD2, NHEJ1, LAMA3, RGS12, ACO2, HNRNPA3, MTCL1, DHX8, CARD11, TMC6, TMEM217, CDH22, UGGT2, GPT2, RIN3, CES1, FBXL13, CXCR5, DHDH, SKI, DLGAP2, DAPP1, CD247, KANSL1L, TK2, ASAP3, ARVCF, SH2D1A, TRPC3, CAPZA1, PDE9A, SLF2, OSBPL5, LAPTM5, RXRA, RPS2, SLAMF8, FAM219A, ZBTB38, CRYL1, ACTA1, TNFRSF1B, ZHX2, CAMK1D, MBP, SBK1, CEP63, JDP2, MEST, YTHDF2, DPYD, PHC2, HRH1, GAS6, AMZ1, TFDP1, SGSM3, GRK1, RAD51B, ZBTB7A, EHBP1L1, CLIP2, GRAP2, SLC7A5, TACC3, ANXA6, GNA11, ADSS1, PALM, UBE4B, GALNS, DNAJC7, NCK2, ARHGEF3, KLF8, PPM1M, ABI3, SERINC5, MTHFD1L, ELK3, TOGARAM2, SLC43A2, CD6, STT3B, IFITM10, SLC25A25, DTX1, TSNARE1, TACC2, MTRR, MLPH, ITGAX, SHC2, TOR1B, ACSF3, LRRC47, EPHB3, METTL9, SART1, SCART1, APLP2, JARID2, ZNF710, PTBP1, ENOPH1, CCDC57, MORN3, GRB10, CDH4, VMP1, TMPRSS3, LDLRAD4, LCP2, SH3TC1, ST6GAL1, TRAPPC9, PHF21A, MBTPS1, ZNF469, COL23A1, PCNT, TBCD, ADGRA2, HNRNPC, CD81, KANK4, USP42, RTN4, STX1B, MRPS6, DOK1, AP2A2, BRD9, C5AR2, CEACAM21, ETS1, ROR2, RAD52, KLF2, IFI6, BCLAF1, PLCD3, BMPER, PPP1R12B, MAD1L1, EPCAM, FAM184B, SORCS2, GZMM, FXYD6-FXYD2, CD2, CYTH1, ICAM5, PLIN3, RRP7A, ENTR1, BAIAP2, MYH9, LPAR5, PTPRC, LPCAT1, WDR37, MEGF6, FRMD4B, FRY, PASK, WNT11, KLHL7, ZNF664-RFLNA, SHANK3, LIMS2, RGL1, SLC34A3, EHD2, PXDN, ITGB1BP1, MAFK, COTL1, INTS15, INPP5A, ST8SIA2, CA5A, USP20, IL19, CAPN10, WDR1, AK5, LDLRAP1, SLC38A10, KCTD17, SDK2, KLHL25, TBC1D22A, TNRC6B, SCARF1, MAST3, IL2RB, MORN1, IL17RA, SLC15A4, MCF2L, MSI2, ARMC9, BTBD2, CNST, RALGDS, RIMBP2, RBM14-RBM4, ZNF516, TSPAN18, ITPK1, PIK3CD, NTNG2, EEIG1, MCM5, MTA1, CLPTM1L, NFATC1, ADGRD1, MMP17, TMEM131L, SLFN12L, NSMF, APOL5, CACNA1C, CPNE7, FBXL18, RNF216, KLHL27, PREX1, SIPA1L3, PEX11G, PRKD2, RBL1, SAE1, LITAF, GCSAML, GRIN1, DNAJC17, KCNH2, FZR1, ARHGAP39, IFNL4, CYP27C1, SPG7, LASP1, ARHGEF10, AK2, HS6ST1, ERICH1, TXNRD2, LGALS3BP, GPR68, NDUFA8, RAP1GAP2, MZB1, CHD3, SHANK2, OSBPL7, BAHCC1, NBPF19, SH3BP1, PRKG1, HNRNPF, NR1H3, ST3GAL1, FAM20C, PCBP3, CNN2, PSD4, OGFOD2, STK24, SH3BP4, ANKRD11, ARID3A, LRP5, RTN4RL1, HDAC4, PRTN3, PTPRE, CDK17, PIEZO2, LMF1, TNFRSF14, KLF13, SUSD6, ANO2, EYA3, TTYH3, GRK2, D2HGDH, MMEL1, NPM2, NUP153, MAP3K4, LARGE1, SORCS1, VOPP1, DGKA, INF2, TSPAN4, SP3, CCDC149, SEMA6B, ANKRD33B, TRERF1, WDR20, CRTAM, LRMDA, CALCOCO2, TAGAP, CBY3, STK32C, SLC4A8, HECA, MDM4, PLPPR3, FBXW10B, ABHD17A, KCNAB2, UBASH3A, WT1, RHOH, PTPRN2, SEPTIN9, CGAS, MAPKAPK2, PRKCZ, WDR62, STK17A, SARAF, IRAG2, SIDT2, SLC51A, KRT28, TSHZ3, SEL1L2, IL32, ZC3H3, CTIF, IGHMBP2, CELA1, CRTC1, CLEC16A, NCLN, FBXO21, NACC2, ELFN2, EXOC2, CTDP1, KLHDC4, RAPGEF1, FAM78A, ITGA2B, NEK6, C2CD2, ZFHX3, RAB11FIP1, DNAJB13, VAV2, PLTP, GRAMD4, MED9, AXIN1, IGSF21, RUNX1, NDRG3, ZAN, WWC1, RPH3AL, TP73, TTC16, KLF16, DOT1L, MLLT1, CAB39, GNG7, MAEA, FYN, RPS6KB2, MGRN1, KCTD20, RNF157, UNC5B, EHD1, HCN2, MYO9B, KIAA1671, TNFRSF10C, TRAF1, CHST15, DOK2, ZC3HAV1, STX2, SPTB, RPS10-NUDT3, AMPD3, TPO, KCNT1, ARHGEF7, CAMTA2, NDRG2, TNFRSF8, DPP9, COMMD1, HAUS7, GSE1, PIEZO1, PRKAR1B, PSTPIP2, SEMA4D, MED12L, ZSWIM4, RASGEF1C, VCF1, ELFN1, STYX, MYH7B, MOB3A, VWA3B, RAC1, ANKRD13A, NOL4L, HNRNPLL, TNRC18, ANO7, EPHB2, FYB1, RERE, SPATA13, EEPD1, NKD1, VPS53, PITPNM2, MORF4L1, TSC2, PAOX, HSF2BP, RPTOR, ESPN, RNF126, FAM117B, ADAP1, IDUA, HELB, SLA2, ZAP70, ATP6V0A1, ZBTB7B, PNPLA7, HNF1A, CHTOP, CLEC2D, CUX1, CD5, LAX1, IKZF1, UBE2K, UHRF1, CHCHD3, GPR78, HIPK2, ATP11A, MAP4K4, SLC1A7, ANKRD27, TPST2, ACSF2, NINJ2, PITPNC1, DGLUCY, MCM6, TAF4, CATSPERD, CTSD, AKAP13, MRC2, CARS2, DSCAML1, CCDC137, AACS, PISD, PTPN6, BCL2, SPNS2, ANGPTL6, CHRNE, SLC22A3, KCNQ2, SBNO2, RPS6KA2, IFT140, SDK1, CUX2, PICALM, PAX7, TTLL10, PRAM1, FAT1, PPP2R5C, CASP7, ACAA2, CYTH4, LAT, CACNA2D4, TJP3, SMARCA4, PTPRM, SPNS3, FRMD4A, CRAMP1, BAIAP2L1, TMC8, CPLANE1, ARFGAP3, ZNF787, GTF2IRD1, RADIL, EPS15, CDC42BPB, TCF7, EFNA2, MARCKS, MELTF, KCTD16, USP7, TBC1D9B, SLC6A6, FEZ2, RHOF, FNBP1, AGO2, TRPV6, CORO1B, APBA2, C4orf50, TMPRSS9, KDM4B, RPL13A, STXBP2, TFCP2L1, PLAC8, DDX39A, SPEN, HDAC5, INPP4A, RAB11FIP4, ENTPD2, TK1, NFIC, ZNF578, MIB2, PSMB7, ZGPAT, VASH2, PCLAF, HAS3, AHRR, ANKRD13B, NUP210, NFATC2, POLR1A, ZBTB46, ABTB2, ICA1, MYO1F, EYA1, CATSPERQ, ISYNA1, TPM4, HMOX2, CD226, PTPRN, PKP1, ZDHHC19, ANTKMT, FAM153A, SLC6A18, MED26, MYOM1, MOB2, CCND3, TRAPPC2L, LRRC15, ITPR3, CIMIP7, NCOR2, BIN2, MYT1, CCDC88B, LPP, SLC2A3, EIF4E2, TOX2, CDCA4, ICAM3, RFX2, FLT3LG, BRD1, SNAP47, RBM19, SLC38A12, RYR1, BNIP3, FOXK1, SMAP2, TNFAIP8, AFG1L, CIMAP1D, TBC1D10C, ZZZ3, SF3B1, CRYAB, SLC47A1, CMTM6, GRAMD1B, CD58, POLR2E, PTPRJ, ABR, ADAM8, KIF26B, UBAP1, GALNT9, METRNL, ZFPM1, KLF11, CFAP46, C20orf96, NOTCH1, ATP8B2, GALNT16, LMTK2, SH3RF3, GPSM1, MSH2, CCDC88C, KCNQ1, RIPOR1, RIPOR3, OSCP1, CDC42, CSNK1G2, TNFSF14, NARS2, PLK3, DCP2, PTPRS, AIRE, EPS15L1, PHB2, DAZAP1, PI4KA, LSP1, CSNK1D, COL18A1, COL6A1, DOK7, SNX29, WDR25, DNAH2, DNM2, ZFAND3, NABP1, BCR, PDIA6, TULP4, CTBP1, CCDC17, GJB6, SERPINB8, AUTS2, KLF6, ACAP3, FOXK2, SERPINF1, TCEA2, DOCK1, DPP6, N4BP1, TOP1MT, FBLN5, NIBAN3, CDC42SE1, FTCD, HPCAL1, QSOX2, ZC3H7B, SYK, SARDH, CACNA1H, ANKFY1, FAM234A, IGF1R, DNAH1, MCRIP1, PXN, TARP, ECE1, PIP4K2A, RPL26, PRDM16, IL17C, RNF138, UPK3A, ELL, IQSEC1, UBALD2, SLC1A3, SMIM35, ADPRHL1, JAK3, SLC2A5, PMEPA1, SLAMF1, XPO6, WNK1, CREBBP, CCNI2, HIP1R, UBE2D2, ITPKB, WDR47, BRD3, EPB41, EHMT1, ATP2A3, UBAC2, C1QTNF9, FAM9C, CYFIP1, SPOP, TNIP1, LFNG, CELF2, ATP2B2, EGFL7, ECSCR, GAS7, TAFA5, MAML1, CNIH3, OPCML, APOBEC3D, SRC, GREB1, MXD3, CHTF18, MPPED1, IRF2, KRABD3, LHPP, TTC38, CASZ1, ARHGAP45, RNF213, YDJC, ARHGEF1, CCDC42, TMEM144, BCL11B, SRMS, TNNI3, FER, NTSR1

Column: CPH4-15-e70011-s001.xlsx-S4-genes
Genes (1037): SARDH, COL5A1, CDC42SE1, C2CD2, CORO2B, ITGB1BP1, HPCAL1, PTPRJ, FNBP1, CAPZA1, FBXO21, ARNT2, HEG1, EHMT1, EHD1, ANKRD11, ADGRA2, PPP1R2B, SNX14, EYA3, MBTPS1, MIB2, PCDHGB7, NDRG3, SLC4A8, DOCK10, STK17B, FAM153A, PLCD3, FZR1, TBC1D9B, UBASH3A, BCL11B, ABCA7, LRRC3, CSNK1D, ZNF664-RFLNA, LITAF, TNFRSF14, GSE1, TNFAIP2, DPP9, TRAPPC9, IL17RA, TEX30, GCSAML, SEMA6C, CEP63, HSF2BP, P2RY12, TMPRSS3, TMEM82, SNAP47, LTBP3, SMARCA4, USP42, WDR47, ZNF341, PGLYRP4, AP5B1, ARID5B, TAGAP, NPAS3, ZFHX3, PTPRE, ZAP70, LIME1, FLT3LG, CORO1A, OXLD1, PPP2R5C, ANO2, PIK3CD, CASZ1, MYT1, CARD11, MYORG, GPR17, EHD2, CDK11B, SOX30, OPCML, ADRA2A, TNRC6B, NFIC, BMPER, DHX8, LARGE1, PTX4, ANTKMT, ZFR2, CLEC9A, AUTS2, TACC2, TESC, C5AR2, RTN4, RPS10-NUDT3, NPM2, PCDHGA6, RUFY1, PRPF3, ACSF3, FOXN3, WNK1, PLIN3, DCP2, CPLX1, TMC6, TIPIN, YDJC, CAPN10, ELL, HDAC5, RPTOR, ARID3A, MMP17, RBL1, CORO7, TSPAN16, CCDC149, CDKL4, TNFAIP8, NARS2, KLHL25, RXRA, GNA14, PCBP3, ZFAND3, HIPK2, SMIM35, CRTC1, TMC8, PLEKHF1, WDR20, FBXW2, HSPG2, CBY3, FAM117B, HNRNPA3, COL25A1, ENOPH1, INPP5A, IRAG2, WNT6, ZBTB4, WWC3, TMPRSS9, OSCP1, PCLAF, ICA1, FYN, RNF213, GRAP2, DOCK1, GZMM, MTA1, SCART1, ZNF787, MZB1, GPRC5C, USP20, GALNT2, SRC, WDR37, CHST1, WNK2, RGPD5, KBTBD11, PKP1, RNF157, RPS6KA2, CD3G, METRNL, SPATA13, KRT28, CCDC137, LAMA3, SLC2A5, MYO1C, COL6A1, ADPRHL1, CDK2AP2, SPNS2, ELFN2, HAUS7, ZNF48, NDRG1, BIN2, FOXJ1, TBCD, POLR1A, CYTH4, CD7, IGSF6, LCP2, MCRIP1, CDC42, RBM4, SLC1A3, ST8SIA2, KRABD3, MXD3, FRY, NECTIN4, CIRBP, WDR25, NOL4L, LDLRAD4, GRAMD1B, BSG, RNF216, TGFB1, RBM46, DAZAP1, SF3B1, SBK2, ZNF831, SRCAP, TNFRSF1B, CHTOP, FER, FUT7, CRYL1, NIBAN3, LOC102724652, PFN3, B4GALT7, AQP11, ACAA2, HELB, GPSM1, CECR2, TNFRSF8, DNAH1, SLC47A1, HNRNPUL1, FRMD6, SHANK3, KCTD20, MTHFD1L, DOK1, CTBP1, PTGES3, FAM219A, NCOR2, SLF2, VAV2, CEBPE, LAX1, FASN, SLC43A2, RALGDS, PCDHGA10, SPON2, ARVCF, CYRIB, LZTFL1, PSD4, CDH4, CA5A, UBR4, LSM4, ANO1, ARHGEF7, FOXK2, HECA, BIRC3, WNT11, AACS, HCAR1, UBE2D2, MAST3, PRAM1, ARHGAP45, DNAJC7, ZNF19, RPH3AL, CACNA2D4, ACP5, TBC1D22A, FBXL18, SERPINB8, CRYBG1, EPHB3, ACP7, POLR2E, MYH11, MOB3A, PAOX, PNPLA2, LPCAT1, PRKD2, EFNB2, CAMK1D, ITGA2B, KRT83, GPR68, SLC34A3, SH3BP1, ABI3, AXIN1, BRD3, MAFF, UBAC2, HDAC4, ACSF2, PCDHGA5, TYROBP, MYH9, UBE2K, ZNF589, ETS1, PRKAR1B, RHOH, PCDHGA2, RPS6KB2, C17orf107, HSBP1L1, IRAK1, GTF2IRD1, IL2RB, DAP, BCLAF1, ZGPAT, SLC67A1, CLPTM1L, TTC16, TSNARE1, HNRNPC, ATP2B2, EEIG1, A4GALT, PIEZO1, PKIG, GRIN1, ARHGAP39, RPS6KA4, ART5, C1QTNF8, CRISPLD2, ARHGEF10, FTCD, PLPPR3, CUEDC1, H6PD, DOP1B, DNAJB12, TIMM13, RRP7A, SQOR, ATF5, TSHZ3, SLC6A6, SPNS3, GAS7, SLC6A18, HNRNPF, B3GNT9, HRH1, TNIP1, C3, ADCY3, MRGPRE, RIN3, OSBPL2, P4HB, LRMDA, CACNA1C, SBNO2, TFCP2L1, SLAMF1, PCDHGB3, COL17A1, SLC1A7, DDX39A, CLIP2, RPS2, ABTB2, PANX2, ZBTB37, JDP2, GFOD1, SOX13, MTCL1, PRKG1, C16orf54, STYX, ECE1, SH3TC1, PLK3, ECSCR, SETDB2-PHF11, MAEA, MELTF, SDK2, RASA3, ITPKB, ERGIC1, NDUFB7, SLC23A2, ITPR3, SBK1, OGFR, BRD9, ROR2, MCF2L, CD81, FAM78A, CYTH1, PHF21A, COL23A1, CDC25B, PIEZO2, ATP8B2, MORN3, CATSPERD, GALNT9, ZNF696, RIMBP2, CCDC17, ARHGDIA, CIMAP1D, INSYN1, FAM110B, CLEC16A, TOGARAM2, FAM53B, WDR62, SAPCD2, RAB11FIP4, PI4KA, CFAP46, PTPRCAP, CAB39, DNAJC17, ZBTB38, AMZ1, PCDHGB5, KCTD17, MOB2, ASTN1, ST6GALNAC6, IFITM10, IKZF1, INHBB, ASF1B, SETDB2, IRF2BPL, DUSP2, CASP7, RTN4RL1, SART1, RHOF, CCND3, SLC35E2B, AIRE, DOK2, PHB2, PCDHGA8, SAE1, SPG7, PIK3R5, MLC1, CAMTA2, ATP4A, NDE1, KCNQ1, KLF2, GET3, CSNK1G2, XPO6, RNF138, TRPV6, TNFSF14, MAFK, TOX2, PCDHGA1, NOVA2, HECTD2, COMMD1, CCNI2, IFNL4, TTYH3, AHRR, TRAPPC2L, TACC3, SPRN, FAM184B, MAPKAPK2, HRAS, SYNE1, NDUFA8, ENTR1, SEPTIN9, CUX2, AK2, CPLANE1, GNA12, METTL9, KDM4B, SNED1, CD58, PDCD1, BAIAP2L1, HIP1, CTSD, ABR, CRAMP1, TET3, CLPP, TTC38, CMTM6, HAL, CPEB3, FBXL13, KCNQ2, STX2, PLEC, PCDHGA3, FXYD2, APOA5, DNM2, GGA1, ICAM3, CCDC42, EXD3, LAMTOR4, MEST, ELANE, BAHCC1, EVPL, TPM4, CERK, C4orf50, GAS6, MGA, SKI, CRYAA, PTPRS, LONP1, ATP2A3, KCNA1, ARHGAP26, MCM6, AZU1, MAD1L1, LSP1, ZBTB7A, CD247, EEPD1, GPR78, STK10, TSC2, TSPAN4, AFG1L, FAM234A, SETD1B, HAS3, KLHL27, AMPD3, ANO7, PDE9A, MMP21, STK17A, SLC16A3, TNFRSF10C, PTPRC, IL19, KCNAB2, ZSWIM9, DOK7, RNF126, VMP1, MYO9B, MEGF6, MTRR, CLEC2D, RDH5, HCN2, EPB41, NR1H3, CUX1, C2CD2L, C14orf180, CROCC2, GNGT2, DPP6, TNRC18, TARP, RADIL, NUTM2G, ANKH, INPP4A, EIF2AK4, ARHGEF1, BCL2, RRAD, UBALD2, KLHDC4, RUNX1, TUT4, UHRF1, PRKCZ, CCDC57, TK2, SYK, N4BP3, SORCS1, DCAF8, XYLT1, EP400, PPM1M, SPOP, SLC51A, SERINC5, IFT140, FAM171A2, CNST, DOT1L, RAP1GAP2, LRIT1, VKORC1, PTBP1, ABHD17A, MAGEB2, NUDT14, RTP5, EBF1, PCDHB13, KLF16, LPAR5, TAFA5, TESMIN, GRAMD4, AGO2, C20orf96, CATSPERQ, TNNC2, AGPAT3, GLB1L2, MUC20, CDH20, ZBTB46, HMOX2, ATG4D, MYO1F, PRTN3, SETD1A, CRTAM, ZNF511, MSI2, PCDHGA7, CRYAB, DTX1, ANKRD27, ASAP3, DAPP1, PTPRM, QSOX2, KLF13, SMAP2, KDM2B, NUP153, PALM, MBP, SH3BP4, NINJ2, CELSR1, JAK3, ADGRD1, ARRDC2, UPK3A, ST3GAL1, MAML1, SH2D1A, CLDND2, NKD1, KLF11, NAV1, CPNE7, BNIP3, SEPTIN1, TRPC3, DPYD, OGFOD2, C1QTNF9, GHITM, KIAA1671, FAM20C, BCR, ICAM5, LAT, FBLN5, APBA2, ZNF516, TMEM131L, PIP4K2A, SLC38A12, TMEM129, ELAVL3, SEMA4D, ZHX2, MPG, FXYD6-FXYD2, MAP3K4, EXOC2, SLC2A3, PICALM, PISD, TLNRD1, UBE4B, CHST15, APLP2, ARC, ZNF578, ARMC9, UBAP1, RYR1, ERICH1, DYNC2I1, TPO, NBPF10, SHC2, BTBD2, CHRD, DNAH2, MTUS2, FRMD4B, PHC2, GNG7, TMPO, MAN2B2, PCDHGA4, KLF8, STT3B, CORO7-PAM16, PANK4, ATP6V0A1, PTPRN2, EPS15, PUM2, ANKRD13A, OSBPL5, PTPRN, IGHMBP2, RGS12, CIMIP7, GNG12, SLC16A8, TMEM72, RPL26, ANKFY1, CBFA2T3, TRIM59, LIPC, ST6GAL1, MICALL2, SORCS2, PRKCA, ZFPM1, ATP11A, ITGAX, INPP5D, SCRIB, BRD1, RFX2, SLC9A3, SARAF, TRERF1, VPS53, LMNB1, MED9, NTNG2, TOP1MT, IDUA, CD226, CDH24, PCDHGA11, KANK4, NHEJ1, HJV, ACTA1, OAZ1, GJA8, CES1, MYOM1, ACAP3, IFI6, RIPOR3, S1PR1, LDLRAP1, TMEM217, EHBP1L1, C1QL4, CCDC88C, APOBEC3D, ELK3, ADAP1, C11orf52, NSMF, RERE, EIF4E2, GRB10, CYTIP, PTPN6, EPS15L1, PXDN, TXNRD2, SRMS, CAPN3, SIT1, MAN2A2, NACC2, TFDP1, SLC25A25, PCDHGB4, PCDHGB2, LIMS2, SERPINF1, PRF1, CDK17, CDK5R1, NADK, BIK, TRAF1, CCDC88B, PPP1R16B, TUBGCP2, MGRN1, SH3RF3, TK1, EYA2, BSN, DHDH, KLF6, NUP210, ZNF710, WDFY1, LAGE3, TMEM144, VASH2, SCRT1, MDM4, DACT3, NOP14, RGPD8, COL18A1, WDR1, CD93, RAD52, LHPP, RBM19, MYH10, GJA3, LRRC15, CACNG6, DLGAP2, CDC42BPB, RAB11FIP1, ARHGEF3, CORO1B, ZC3HAV1, LAMA5, OSBPL7, GALNT16, GNA11, SLIT1, IQSEC1, SLC38A10, RPS11, BOD1L2, CACNA1H, PFKFB3, MRC2, NTSR1, CGAS, KIF26B, SP3, MED26, RUNX3, PRDM16, RAPGEF1, RAD51B, VWA1, TBC1D10C, TSPAN18, ESPN, AP2A2, GRK1, ADAMTS7, DGKA, CARS2, SPTB, CLSTN1, FEZ2, CNIH3, ZNF786, CYP27C1, CEACAM21, CDH22, PCDHGA9, CHRM5, PIP5K1C, CALCOCO2, PCDHGB6, SHANK2, PLAC8, NOTCH1, LPP, PYM1, MLLT1, AK5, ZZZ3, PEX11G, SUN2, PCDHGB1, STX1B, TCF7, FYB1, PASK, ZSCAN5B, ZFP36L1, STXBP2, HNRNPLL, PSTPIP2, SUSD6, NBPF20, GPT2, EPCAM, PNPLA7, LCK, HS6ST1, CELF2, KLHL33, ZBTB7B, SEMA6B, PTH2R, TAF4, AVEN, CDH23, RETREG1, EYA1, DGLUCY, INF2, PPP1R12B, COTL1, PLTP, SLC15A4, PVRIG, CD5, SGSM3, DUOX2, ENTPD2, TMEM177, MAP4K4, TMEM204, LRP6, RBM15B, NMRAL1, BAIAP2, TSPEAR, TRAF2, CHAD, EGR1, FCER1G, ANGPTL6, ADSS1, FBXW10B, ANKRD33B, TNFRSF25, ADAM8, ELFN1, STK24, EPHB2, FBXL16, MICAL3, MORF4L1, MRPS6, GRK2, PAX7, PLCB1, SDK1, RAB2A, SIDT2, PREX1, ZSWIM4, PSTPIP1, ANKRD13B, DNAJB13, MARCKS, TEX12, IRF2, RPL13A, CYFIP1, CTDP1, PMEPA1, PIK3C3, CHRNE, MSRA, CLEC4E, ZBP1, PITPNC1, D2HGDH, H3-7, NDRG2, KIAA2012, GALNS, FOXO1, PDIA6, NFATC1, OR2C3, MORN1, TNNI3, COLGALT1, TMEM150B, MCM5, CHTF18, MED12L, ALLC, N4BP1, SCARF1, ITGAL, IL32, SLC22A3, NBPF19, ARHGAP9, LMF1, CTIF, EFHD2, RBM14-RBM4, FOXK1, LFNG, CNN2, PXN, CD2, FITM1

Column: CPH4-15-e70011-s001.xlsx-S5-promoter
Genes (146): B4GALT2, RDH5, ZZZ3, SLC6A3, FOXR1, CLEC4E, FHIT, CWH43, CIMAP1D, SPIDR, PCYT1A, MORN3, FUT7, SEPTIN9, EEF1AKMT2, ARRDC2, BIN2, CECR2, ARMCX2, EMILIN1, CEBPE, FAABTP, ZBED3, EPCAM, PTP4A3, C10orf105, NANOS2, MTHFR, PSTPIP1, TMEM131, MAFG, PRR14, HELZ2, SLAMF8, ACP5, GRM2, RAD51B, PDXK, LRCOL1, BMP4, DAPK2, TEX30, LIME1, ZNF19, CLDN4, SIVA1, ZNF717, APC2, ADTRP, SLC37A1, SPRN, CCDC182, MCM5, LRMDA, CMTM6, RRP36, SBNO2, PFKFB3, ZNF879, ZNF354A, RAB34, ZNF589, AP2A2, PDCD1, ANKRD12, NHERF2, NFIB, USP2, PTX4, CLDN11, ANXA6, SSTR5, BRD9, TJP3, CCNI2, DUSP4, SLC37A4, NADK, HOXB3, NAV1, IL32, P2RY2, TOP1MT, LPAR1, LEP, TBPL2, MZB1, CCDC42, TRPC3, PIK3R5, PGLYRP4, CHST6, SOWAHD, ELANE, SLC25A52, SYCP1, SLC22A12, MRPL28, HDHD5, TRPV3, FITM1, AVPR1B, P2RY6, ADGRA1, SMIM17, PRKCZ, C1QTNF9, RTKN, NLGN2, IL1RN, SLC9A2, CYTH1, TMEM150B, SMIM1, DOCK1, IBTK, GPR132, TMEM220, SLC2A5, HAL, GP1BA, MAPK15, ANK1, RAD23A, NLRP3, CNPY1, GZMM, MRPL48, RXRA, TAF7L, RBM46, LAX1, GALNT2, TBC1D22A, ADM5, BSG, SLC35F3, LAMTOR4, PCDHGB1, MOB2, TERT, VENTX, AQP11, PTH2R, CCDC17, ANKRD30B
